Gene lists read by software from the paper's tables and supplementary files (Rummagene). Names were converted to human gene symbols, whatever the organism studied; row order is not kept.

Genes (5): MLH3 MSH2 MSH6 NDP POLD1
Column: fonc-13-1277233.nxml--MMR_mutation
Caption: Tables 2 , **3**  Somatic and germline alterations in DNA damage repair genes and other genes mutationsMRE11MissenseTrucationDeletionFrameshiftFANCISplicingPOLD1inframe_deletionBRCA1RAD54Lintron_variantMUTYHRAD51DPOLHSynonymousND

Genes (27): ATM ATR ATRX BRCA2 CHEK2 CUL3 ERCC1 ERCC5 FANCA FANCI FANCL MLH3 MUTYH NTHL1 PALB2 PARP1 POLD1 POLE PTEN RAD50 RAD51D RAD54L RECQL4 SMARCA4 TP53 WRN XRCC2
Column: fonc-13-1277233.nxml--Case

Genes (9): BRCA1 FANCI MRE11 MUTYH NDP POLD1 POLH RAD51D RAD54L
Column: fonc-13-1277233.nxml--Other_DDR_genes_mutations

Paper: PMC10613026
